Paper: PMC11467084
Source: Rummagene, which extracts columns of genes from supplementary tables. Genes are given as human symbols even where the study used another organism, and not in the table's order.

Column: 13402_2024_939_MOESM2_ESM.xlsx-Supplementary_Table_5B-Unnamed_1
Genes (17): IL7R, TP53, STK11, FLNA, SMAD4, KMT2D, DICER1, BRCA1, APOB, APC, BRCA2, NF1, RET, KDM6A, SPTA1, KRAS, ARID1A

Column: 13402_2024_939_MOESM3_ESM.xlsx-Supplementary_Table_3A-Unnamed_8
Genes (25): KMT2D, ARID1A, APOB, NF1, SOS1, BRCA2, TP53, MSH2, KDM6A, DICER1, SMAD4, FLNA, MAP2K1, CTNNB1, IL7R, KRAS, ATM, RET, LZTR1, BRCA1, STK11, MLH1, DMD, APC, SPTA1

Column: 13402_2024_939_MOESM7_ESM.xlsx-Supplementary_Table_4C-Supplementary_Table_4C_Comparison_between_previously_reported_cell_cycle_genes_to_4_representative_hallmark_pathways
Genes (31): RRM2, CDCA3, ASPM, SKA1, FOXM1, CENPF, PTTG1, KIF11, BIRC5, PCLAF, CENPM, NUSAP1, RAD51, DTL, CEP55, ASF1B, PLK1, ORC6, CDCA8, RAD54L, BUB1B, PRC1, PBK, CDC20, TK1, KIF20A, MCM10, CDK1, TOP2A, DLGAP5, CDKN3
